Paper: PMC7116048
Source: Rummagene, which extracts columns of genes from supplementary tables. Genes are given as human symbols even where the study used another organism, and not in the table's order.

Column: EMBR-21-e48260-s003.xlsx-HeatMap-Unnamed_15
Caption: which interestingly included the E1 subunit of the pyruvate dehydrogenase complex (PDHA1 ‐ pS232) (**Dataset EV2**)  Dataset EV2  Click here for additional data file
Genes (46): ABCF1, ADD2, AKT1S1, ANP32B, BAD, CAD, CBX3, CCDC6, CD44, CKAP2, CTNNA1, DBNL, EZH2, FLNA, GSK3B, GTF2F1, HDAC2, HMGA1, HSP90AB1, ISCU, KLC2, LATS1, LIG1, MCM2, MYH9, NOP58, NPM1, PAK4, PDCD5, PEA15, PGRMC1, PPP1R12A, RABEP1, RCC1, SIRT1, SLC9A1, SQSTM1, SSB, STIM1, STMN1, TCF3, TOP2A, TTK, VIM, YY1, ZC3HC1

Column: EMBR-21-e48260-s003.xlsx-HeatMap-Unnamed_19; EMBR-21-e48260-s003.xlsx-HeatMap-Unnamed_36
Caption: which interestingly included the E1 subunit of the pyruvate dehydrogenase complex (PDHA1 ‐ pS232) (**Dataset EV2**)  Dataset EV2  Click here for additional data file
Genes (67): ABCF1, ABI1, ADD2, AKT1S1, ANP32B, BAD, CAD, CARHSP1, CBX3, CCDC6, CD44, CDC25C, CDCA8, CKAP2, CTNNA1, CTTN, DBNL, DNM1L, EIF4EBP1, EIF6, EZH2, FLNA, GFPT1, GSK3B, GTF2F1, HDAC2, HELB, HMGA1, HNRNPC, HNRNPK, HSP90AB1, ISCU, JUN, JUND, KLC2, LATS1, LIG1, LMNA, MCM2, MYH9, MYL12B, NOP58, NPM1, PAK4, PDCD5, PEA15, PGRMC1, PPP1R12A, PRKAR1A, PTGES3, RABEP1, RB1, RCC1, RPS6, SIRT1, SLC9A1, SQSTM1, SSB, STIM1, STMN1, TCF3, TOP2A, TTK, USO1, VIM, YY1, ZC3HC1
